Paper: PMC9652455
Gene lists read by software from the paper's tables and supplementary files (Rummagene). Names were converted to human gene symbols, whatever the organism studied; row order is not kept.

Column: 41598_2022_Article_23693.nxml--Gene
Caption: The top **2**  Top 20 proteins most frequently selected by the LASSO and pathway assignment from reference12 (Supplementary Table S1)EIF4EBP1ACACAPRKAA1ARARAFBRAFCAV1CDK1MYCGAB2IGFBP2MAPK1, MAPK3ERRFI1RPS6KB1PEA15RAD51SCDSRSF1STAT3SYK
Genes (19): ACACA, AR, ARAF, BRAF, CAV1, CDK1, EIF4EBP1, ERRFI1, GAB2, IGFBP2, MYC, PEA15, PRKAA1, RAD51, RPS6KB1, SCD, SRSF1, STAT3, SYK
